Paper: PMC7990525
Gene lists read by software from the paper's tables and supplementary files (Rummagene). Names were converted to human gene symbols, whatever the organism studied; row order is not kept.

Column: BMRI2021-8568926.nxml--Inflammatory_cytokines
Caption: **Table 2**  Pearson correlation coefficient of proinflammatory cytokines compared with plasma levels of visfatin in HTN+TGL subjectsIL-1βIL-6IL-17AIL-17FTNFα
Genes (5): IL17A IL17F IL6 IL1B TNF
